Paper: PMC7614477
Source: Rummagene, which extracts columns of genes from supplementary tables. Genes are given as human symbols even where the study used another organism, and not in the table's order.

Column: EMS174138-supplement-Supplementary_Material.docx-9-A2M
Caption: = 0.75 and 0.73, respectively, and a weaker correlation with SKM (r = 0.39) (**Figure S1 A**)
Genes (47): APOBR, BBS4, BMP7, ADAM23, ASB4, ANKS6, ADIPOR2, CCL26, C4A, C5, ADIPOQ, A2ML1, AGBL4, B3GALNT2, BMP8B, BCL2, ALPG, CCL4, BDNF, C4B, ALKAL2, FRRS1L, ALPP, ALPI, BANK1, CALCR, AKAP6, CCL11, CADM2, CADM1, BMP6, BMP8A, CCDC171, BMP5, CCL24, ADCY9, ARIH1, ACSL5, CCL2, BMP2, CBLN1, C3, ALPK1, CCL3, ALPL, ALDH2, BTRC

Column: EMS174138-supplement-Supplementary_Material.docx-9-CCL5
Caption: = 0.75 and 0.73, respectively, and a weaker correlation with SKM (r = 0.39) (**Figure S1 A**)
Genes (48): CXCL10, COL4A5, DUSP26, CYP27A1, CDC14C, CSF3, DYNAP, DOC2A, CPNE4, CLIP1, CXCL8, COL4A1, DMXL2, IFT38, ETV5, FBXL19, CNTF, TLCD3B, ELAVL4, DIAPH3, CSF2, DSCAML1, CREB1, DSCAM, ERBB4, ETS2, DCC, EHBP1, CHST8, CD109, EPB41L4B, FANCL, CDH7, CPEB4, COL4A2, COL4A4, CSF1, COL4A6, DHH, CYP17A1, ELL, CRB1, FAIM2, FAM110C, CXCL12, EDA, ELP3, COL4A3

Column: EMS174138-supplement-Supplementary_Material.docx-9-FCN1
Caption: = 0.75 and 0.73, respectively, and a weaker correlation with SKM (r = 0.39) (**Figure S1 A**)
Genes (46): FGF1, FGF2, GRP, FIBCD1, GPRC5B, HIP1, HIF1AN, FHIT, FGF5, FIGN, GABRA5, GABRB3, FGF3, FGF20, GPC6, GP2, GBE1, GNPDA2, FGF9, FGF7, FGF6, FGF14, GRID1, FGF13, FGF12, GPR139, FTO, GPC2, GGNBP2, FGF22, HGF, GCKR, FOXO3, FGF4, GPC1, GAB2, FGL1, FGF10, FCN3, HHIP, GALNT10, GPC4, FCN2, FGF11, GDF15, FGF16

Column: EMS174138-supplement-Supplementary_Material.docx-9-HIVEP1
Caption: = 0.75 and 0.73, respectively, and a weaker correlation with SKM (r = 0.39) (**Figure S1 A**)
Genes (45): KAT8, KLF7, CXCL8, KIRREL1, IHH, IL6, IGSF9, KCTD15, KIRREL2, HSD17B12, ICOS, KCNJ12, IL10, KCNJ11, IFNG, IL5, IGSF9B, KCTD13, LAMA5, LAMA1, KLC1, LEP, IL17A, ICAM1, ITIH4, IRS1, IL13, LAMA4, HS6ST3, IL18, KCNK3, IL9, LAMA2, IGLON5, KCNQ1, IGF1, IL2, IL4, KIRREL3, IL1B, IL7, IL15, IFNGR1, INO80E, LAMA3

Column: EMS174138-supplement-Supplementary_Material.docx-9-LHCGR
Caption: = 0.75 and 0.73, respectively, and a weaker correlation with SKM (r = 0.39) (**Figure S1 A**)
Genes (30): LMX1B, MFAP4, MMP10, MAGI2, LRIT1, MAPK3, MMP17, LSAMP, MMP25, LRFN2, MMP12, MAP2K5, MC4R, MMP14, LRP1B, MAP2K3, LIF, LRIT3, LPL, MMP27, MMP13, MMP20, MMP15, MMP24, MMP16, MMP19, MMP26, LINGO2, LTA, MMP1

Column: EMS174138-supplement-Supplementary_Material.docx-9-MMP3
Caption: = 0.75 and 0.73, respectively, and a weaker correlation with SKM (r = 0.39) (**Figure S1 A**)
Genes (42): NUCKS1, NRXN3, NTNG1, MYEOV, PAPLN, PAX2, MYL2, NPY, PAX6, NUP54, MON1A, PDK4, NT5C2, OTX1, PDXDC1, PDGFA, PAGR1, PARD3B, OLIG3, PLCD4, NCAM1, PDGFB, NCAM2, PGPEP1, OPCML, NLRC3, MMP8, NPAS3, NADK, MTIF3, NR3C1, NEGR1, MTCH2, PNOC, NRXN2, NTM, NAV1, PCDH9, PDE1C, NUDT3, PRKN, PRKD1

Column: EMS174138-supplement-Supplementary_Material.docx-9-PRMT7
Caption: = 0.75 and 0.73, respectively, and a weaker correlation with SKM (r = 0.39) (**Figure S1 A**)
Genes (48): PTPRQ, SCG3, SEMA4A, SEMA3G, RACGAP1, SCARB2, SETD1A, SEMA4D, RETN, SEMA6D, SEMA3C, RAI1, SEMA3B, RAB27B, SIX5, SEC16B, RPL27A, SEMA4C, RBM6, SEMA3F, SEMA4G, DNAJC27, SBK1, PZP, RBFOX1, SEMA3E, SH2B1, RBBP6, SHH, PTBP2, SEMA4B, SELP, SFXN2, SGSM2, QPCTL, CNOT9, RALYL, RARB, SEMA4F, SDK1, SEMA3D, RSRC2, SDK2, REEP3, RABEP1, RASA2, SEMA3A, RIT2

Column: EMS174138-supplement-Supplementary_Material.docx-9-SKAP1
Caption: = 0.75 and 0.73, respectively, and a weaker correlation with SKM (r = 0.39) (**Figure S1 A**)
Genes (44): UBE2E3, VASP, TMEM18, AZGP1, YPEL3, STX1B, TFAP2B, TAL1, VWC2, SLX4, SRR, USH2A, SLC39A8, STK36, WNT4, USP37, STXBP6, STAG1, TAOK2, TNF, WARS2, VEGFA, ZCCHC8, TMEM160, TLR4, TTLL4, WNT5A, RCC1L, STON1-GTF2A1L, ZDBF2, ZBTB10, TMEM38B, TNFSF10, WNT5B, VKORC1, TBX15, SPDEF, TGFA, TLR1, SMG6, VPS33A, TCF7L2, TNNI3K, SWI5

Column: EMS174138-supplement-Supplementary_Material.docx-9-ZFP64
Caption: = 0.75 and 0.73, respectively, and a weaker correlation with SKM (r = 0.39) (**Figure S1 A**)
Genes (8): ZNF142, ZNF536, ZNF668, ZNF608, ZNF704, ZSWIM6, STON1-GTF2A1L, ZNF646

Column: EMS174138-supplement-Supplementary_Material.docx-10-Name
Caption: = 0.75 and 0.73, respectively, and a weaker correlation with SKM (r = 0.39) (**Figure S1 A**)
Genes (86): GPC1, LAMB1, TXNDC5, CHRDL2, INHBB, VNN1, EDN1, PON1, IL5RA, EPHA2, C1orf56, PTK7, PI3, CDH2, TNFRSF10B, EFNA1, LTBR, LAIR1, SIGLEC8, GRN, CD274, IL33R, IL19, TNFRSF8, PAPPA, SHISA5, C1QL2, SCGB1A1, TXNDC15, PDE4D, SLC28A1, ADAMTS16, CHCHD6, CALCA, FLT1, GDF15, PTGDS, HSPA2, YAP1, MMP3, TNFRSF11A, HEG1, THBS2, CCN5, PRG2, HRC, IFIT3, SMOC1, KIAA0319, LGALS9, LTBP3, DMD, ADA, DTNB, HLA-E, STC1, PKD2, WFDC2, ACTA2, SCARA5, FABP5, NOS1, AGRN, PFDN6, SAP18, NECTIN4, ADGRG1, CDH3, CKAP4, PROK1, ULBP2, CLSTN2, MAMDC2, MUC16, PTX3, LMNB2, DSG2, EFEMP1, ANGPTL4, FGFBP3, EDA2R, LMOD1, TIMP1, DTX3, RSPO1, IGF1R
